Gene lists read by software from the paper's tables and supplementary files (Rummagene). Names were converted to human gene symbols, whatever the organism studied; row order is not kept.

Genes (12): SLC16A4, UBE3C, HNRNPL, MAPK14, GABARAPL2, MED13, HLA-DPA1, CSNK1A1, SATB1, JMY, OTUD6B, CMIP
Column: 2020_266643_PAPALOANNOU_TABS1-3_SUPPL.xlsx-Supplementary_Table_S3-Unnamed_7

Paper: PMC9052895
